Paper: PMC8708351
Gene lists read by software from the paper's tables and supplementary files (Rummagene). Names were converted to human gene symbols, whatever the organism studied; row order is not kept.

Column: jpm-11-01250.nxml--iGluR_Gene
Caption: allele, showed no significant difference in frequency between the SCH subjects and the controls (**Table 3**)  Missense variants of iGluR genes with assigned deleterious effect. The list shows nonsense, frameshift, and missense variants of iGluR genes. Missense variants were classified as deleterious by at least five prediction tools and must have a CADD_phred value above 20. The corresponding minor allele frequencies (MAF) in the SCH subjects and the healthy controls with assessed p-values are shown (ND = not determined due to low frequency of the variant in both groups)GRIA2GRIA1GRIN3AGRIK4GRIN2CGRIN3BGRIK5
Genes (7): GRIA1 GRIA2 GRIK4 GRIK5 GRIN2C GRIN3A GRIN3B
